Paper: PMC12503353
Source: Rummagene, which extracts columns of genes from supplementary tables. Genes are given as human symbols even where the study used another organism, and not in the table's order.

Column: v1.xml-Table_1-Gene_protein
Genes (12): AKT1, APOE, BTK, CSF1R, FCGR2B, INPP5D, LYN, MTOR, PLCG2, RPTOR, SYK, TLR4
